Paper: PMC3380909
Source: Rummagene, which extracts columns of genes from supplementary tables. Genes are given as human symbols even where the study used another organism, and not in the table's order.

Column: pone.0038640.pdf-0-with_target
Genes (10): ATM, BCL2, BCL2L1, CAD, CASP3, FASLG, NFKB1, PPP3CA, PPP3R1, XIAP
